Source: Rummagene, which extracts columns of genes from supplementary tables. Genes are given as human symbols even where the study used another organism, and not in the table's order.

Genes (28): TGFB1, FANCF, BRCA1, TWIST1, TGFB2, RFC3, SNAI1, SNAI2, RAD50, RPA2, ORC5, BRCA2, ERCC8, NBN, PMS1, ATM, WRN, TGFBR1, BLM, ZEB1, ZEB2, TENT4A, CCN2, SKIL, RDM1, ATR, GAPDH, IL6
Column: elife-21615-supp3.xlsx-Sheet1-Supplementary_File_3_Sequences_of_primers_used_in_quantitative-RT-PCR_in_this_study
Caption: used to measure mRNA expression at the cDNA levels by RT-qPCR are listed in **Supplementary file 3**  Sequences of primers used in quantitative-RT-PCR in this study.DOI: http://dx.doi.org/10.7554/eLife.21615.033

Genes (104): RNF8, CHEK2, WRN, SHPRH, RPA4, POLB, MPG, ATR, MSH3, POLG, RPA1, POLE, POLD1, FANCM, EME2, CCNH, GEN1, RNF168, MDC1, MMS19, PER1, POLM, GTF2H2, XRCC3, FANCA, FANCE, RAD51, RAD51D, DUT, ATM, TDP1, TREX2, MLH3, PRKDC, PMS2, RAD54L, POLL, TOPBP1, SMUG1, RAD18, FANCC, ERCC1, RECQL4, CETN2, ENDOV, BRCA1, GTF2H4, DDB1, TDG, MGMT, POLQ, PCNA, MSH5, NEIL1, MNAT1, BLM, APEX2, RAD54B, HUS1, MSH6, FANCB, MSH4, GTF2H1, MRE11, RNF4, CHEK1, PNKP, LIG4, POLH, OGG1, FANCF, FANCD2, RECQL5, GTF2H3, RPA3, UNG, NEIL2, RAD9A, ATRIP, RAD51B, XPA, MLH1, RAD1, NEIL3, MUS81, RAD23B, XRCC2, CLK2, MSH2, SPO11, RPA2, RAD23A, LIG3, XRCC4, XRCC1, XPC, PMS1, CDK7, DMC1, MBD4, RAD52, RAD50, LIG1, FANCL
Column: elife-21615-supp2.xlsx-Sheet1-Supplementary_File_2_Relative_abundance_of_DNA_damage_repair_pathway_components_from_gene_expression_profiles_of_H1650_and_H1650-M3_cells
Caption: that we found to be downregulated (orange) in the H1650-M3 (and CD44+/CD24−) cells (see **Supplementary file 2**)  Relative abundance of DNA-damage/-repair pathway components from gene expression profiles of H1650 and H1650-M3 cells.DOI: http://dx.doi.org/10.7554/eLife.21615.032

Paper: PMC5345931
